Gene lists read by software from the paper's tables and supplementary files (Rummagene). Names were converted to human gene symbols, whatever the organism studied; row order is not kept.

Genes (58): BANK1, OAS3, DHX58, IFIH1, PARP9, SAMD9L, DDX60, APOBEC3G, GBP2, HERC6, IFI35, EPSTI1, PSME2, TRIM5, UBE2L6, IFI27, SAMHD1, IRF7, MX2, IFI16, SP100, PML, LGALS3BP, DDX60L, VAMP5, HIF1A, NMI, ISG20, PSMB8, RSAD2, RIGI, IFIT3, TRIM22, ISG15, CASP1, STAT1, SAMD9, FAS, B2M, ZNFX1, PTPN1, STAT3, OAS2, PSMB9, PLAAT4, HERC5, IFI6, ADAR, NFKBIA, IFI44, WARS1, XAF1, TRIM25, EIF2AK2, PARP14, IRF9, APOL6, MX1
Column: pnas.2201288119.sd04.xlsx-Sheet1-Sheet1_Immune_related_genes_collected_from_the_previous_study

Genes (142): IFNA2, CXCL5, CXCL6, EBI3, IL1RN, IL6, SCYL3, TXLNA, BMP4, TNF, TNFSF9, BMP8B, IL7, PDGFD, TNFSF13B, SCYL1, AMH, CCL18, CCL25, GDF7, FGF11, FGF19, CSF3, IL23R, TNFSF14, CXCL12, TNFSF12, IL1A, CCL5, IFNL1, CCL3, PDGFB, CXCL11, CCL16, TAFA2, TAFA1, CCL20, IL20, IL12RB1, CCL23, HBEGF, IL5, IL21, IL22, PDGFC, IL18, IL10, XCL1, PF4, CXCL8, HGF, TGFB3, IFNB1, EDA, CERS1, IL2, CCL3L1, IFNG, FGF9, TSC1, CXCL1, GH1, CCL28, TPO, IL33, CD70, TNFSF8, TNFSF10, IL12A, FGF23, TGFB1, FASLG, LIF, VEGFA, IL26, IL13, IL18R1, TGFB2, CCL19, VEGFB, FGF22, BMP7, TNFSF11, GDF11, PDGFA, CCL8, IL2RA, IGF1, SCYL2, CCL11, PF4V1, PPBP, CCL4L2, TGFA, VEGFC, LTB, GDF10, GDF9, GDF15, FGF7, CLCF1, CCL4, INHBE, TSLP, IL24, MIF, IL4, BMP6, XCL2, CXCL3, CD40LG, CXCL9, CCL17, FGF18, IL15, BMP3, SPP1, CCL2, TNFSF13, CXCL16, IL27, IFNA1, TNFSF4, CXCL2, FGF2, IL32, CSF2, CXCL10, CCL22, IL1B, IL17C, CCL27, IL16, INHBA, IL23A, FGF13, OSM, CSF1, IFNW1, CCL7, LTA, IL12RB2
Column: pnas.2201288119.sd04.xlsx-Sheet1-Unnamed_2

Genes (200): P2RY2, GNA15, CALCRL, CCR7, CD14, RGS16, SEMA4D, P2RX4, STAB1, GCH1, RELA, CXCL10, SLC31A1, CD70, EDN1, CSF3R, RAF1, SLC11A2, LY6E, CCL2, EREG, RTP4, LTA, OPRK1, TLR3, CCL17, LCK, ADM, TNFRSF9, CX3CL1, TIMP1, CD40, SGMS2, IRF1, EIF2AK2, CHST2, SLC1A2, IL10RA, CD69, HAS2, F3, FPR1, RASGRP1, PTPRE, ADRM1, LAMP3, ICAM4, SELL, SLC28A2, NMI, NAMPT, NFKBIA, CXCL8, HBEGF, CDKN1A, LCP2, SCARF1, TNFSF10, IL15, TNFSF9, ACVR1B, IFNAR1, ATP2A2, FFAR2, PDPN, EBI3, CD82, TLR1, INHBA, BST2, KCNA3, OSM, IL6, P2RX7, SLC4A4, SLC7A1, SLC31A2, PTGER4, ATP2C1, KIF1B, CCRL2, IL1R1, AHR, TAPBP, SLC7A2, CXCL11, C5AR1, IRAK2, CXCL9, IL1B, IL18R1, SELE, SPHK1, IL15RA, GABBR1, MYC, ABCA1, KLF6, KCNJ2, ITGB3, HRH1, CYBB, CCL7, TLR2, NMUR1, OSMR, FZD5, LPAR1, IL18RAP, IL12B, PTGIR, OLR1, SLAMF1, ITGA5, ITGB8, LIF, MSR1, LDLR, PCDH7, IL1A, ICOSLG, PTAFR, PDE4B, AXL, NDP, IL4R, APLNR, IL2RB, GPC3, TPBG, PLAUR, IL10, MMP14, CSF3, PSEN1, IL18, BTG2, ABI1, KCNMB2, CXCL6, CCL24, TNFAIP6, CLEC5A, CXCR6, HIF1A, SERPINE1, PTGER2, ICAM1, CSF1, NLRP3, PROK2, BDKRB1, NOD2, MET, SCN1B, AQP9, GPR132, DCBLD2, PVR, CD55, GP1BA, CMKLR1, ROS1, NFKB1, TACR1, RHOG, NPFFR2, RNF144B, LYN, ADGRE1, TNFSF15, MARCO, IFITM1, MXD1, MEFV, BEST1, MEP1A, SELENOS, EMP3, TACR3, ADORA2B, TNFRSF1B, IFNGR2, ACVR2A, RIPK2, PIK3R5, CCL5, SRI, GPR183, C3AR1, ATP2B1, CCL20, IRF7, RGS1, IL7R, CD48, VIP, GNAI3, CCL22, HPN
Column: pnas.2201288119.sd04.xlsx-Sheet1-Unnamed_4

Genes (200): TNFSF9, OLR1, DUSP5, TRAF1, GFPT2, FOSL1, CCL5, GCH1, BTG1, PPP1R15A, NR4A2, CCL4, SPSB1, ICAM1, RCAN1, SOD2, PLEK, CEBPB, IER2, RIPK2, HES1, EGR2, MAFF, PNRC1, CD44, IRF1, BTG3, BCL2A1, CCND1, LAMB3, MXD1, BHLHE40, MYC, CXCL3, BIRC2, RIGI, FUT4, INHBA, ATF3, TAP1, CFLAR, F3, DENND5A, IL6ST, SPHK1, JUNB, BCL6, CXCL6, TNFRSF9, EHD1, CD80, MSC, B4GALT1, GADD45A, TNFAIP2, AREG, TNIP1, DRAM1, GADD45B, ZFP36, SQSTM1, NFIL3, IFIH1, SGK1, NR4A1, NFKB2, SOCS3, ACKR3, PHLDA2, FOS, NFE2L2, HBEGF, IL23A, KYNU, TNFAIP6, RELA, IFIT2, ICOSLG, IFNGR2, CD83, SNN, ZC3H12A, PDLIM5, LITAF, TSC22D1, RELB, NFKBIA, PLPP3, PLAU, EGR1, CSF2, CDKN1A, BIRC3, CCL20, SLC16A6, ID2, PMEPA1, KLF6, STAT5A, SMAD3, RNF19B, CXCL1, PFKFB3, TNFAIP3, NAMPT, PDE4B, NFKBIE, TLR2, IL6, DUSP4, EIF1, NINJ1, ETS2, TUBB2A, PTX3, JAG1, CXCL11, FOSB, MARCKS, SDC4, IL12B, IL7R, PTGER4, CXCL2, YRDC, IL18, SIK1, KLF10, ZBTB10, TRIP10, IL1A, VEGFA, PLK2, NFKB1, TNIP2, SERPINB8, LIF, REL, BTG2, IER3, EFNA1, SERPINE1, FOSL2, GPR183, TIPARP, DUSP1, TNFAIP8, B4GALT5, PTGS2, LDLR, NFAT5, TNF, F2RL1, PHLDA1, CXCL10, MAP2K3, KLF2, TRIB1, DUSP2, SLC2A3, CCN1, CCRL2, SAT1, TANK, DNAJB4, PANX1, IL15RA, SERPINB2, PTPRE, MCL1, KLF9, BMP2, RHOB, TGIF1, EDN1, ABCA1, IRS2, PLAUR, MAP3K8, SLC2A6, CD69, CSF1, NR4A3, CEBPD, CLCF1, TNC, JUN, GEM, G0S2, EGR3, IL1B, CCL2, KLF4, KDM6B, ATP2B1, PER1, IER5, FJX1, BCL3, CCNL1
Column: pnas.2201288119.sd04.xlsx-Sheet2-Sheet2_Hallmarks_collected_from_GSEA_gene_set_enrichment_ananlysis_website

Genes (97): IRF7, RSAD2, HELZ2, SAMD9, IRF2, MX1, CASP8, IFI35, IFIT2, LGALS3BP, IL15, GBP4, TMEM140, CNP, SP110, IFITM2, MVB12A, DDX60, IFI44L, CSF1, OGFR, WARS1, SLC25A28, CD74, CXCL11, CMPK2, CXCL10, IL7, MOV10, ISG15, NMI, PARP9, BATF2, IFI44, HERC6, IFI27, IFIH1, SAMD9L, C1S, TRIM21, PSME1, RTP4, EIF2AK2, IFIT3, TRIM5, TDRD7, PSMB8, IRF9, TXNIP, LY6E, HLA-C, USP18, CMTR1, TAP1, PNPT1, ISG20, OAS1, ADAR, IFI30, TRIM14, TRIM25, LPAR6, EPSTI1, GBP2, RNF31, DHX58, ELF1, PARP12, UBA7, CASP1, OASL, GMPR, STAT2, TRAFD1, CD47, TRIM26, IFITM3, BST2, NCOA7, LAMP3, PSME2, IFITM1, PLSCR1, PARP14, PSMA3, IRF1, RIPK2, CCRL2, UBE2L6, IL4R, NUB1, PROCR, LAP3, PSMB9, B2M, SELL, TENT5A
Column: pnas.2201288119.sd04.xlsx-Sheet2-Unnamed_2

Genes (200): IL10RA, HLA-G, NMI, BPGM, IFI35, HIF1A, TRIM14, C1S, IL15, RNF213, XCL1, PFKP, IL18BP, RAPGEF6, LCP2, USP18, PSME1, TNFSF10, SRI, PSMB9, CIITA, FAS, IFI30, PARP12, ST8SIA4, ISOC1, MX2, CASP1, SPPL2A, P2RY14, CASP3, IFI44, JAK2, NFKBIA, SAMHD1, CD86, GZMA, FCGR1A, FPR1, TXNIP, EIF2AK2, GBP6, TNFAIP6, CASP4, CCL2, TRIM21, CD69, SOCS1, SOD2, PTPN6, ITGB7, CD40, BANK1, DHX58, MYD88, BATF2, CMKLR1, STAT3, IFI44L, IL7, XAF1, IL2RB, SOCS3, PELI1, MARCHF1, IRF1, STAT1, WARS1, IFIT3, SSPN, RBCK1, IDO1, GBP4, CCL5, CXCL10, CCL7, CD74, ADAR, ISG20, PTGS2, BTG1, OAS3, TRAFD1, NFKB1, LAP3, MTHFD2, IFIT1, NOD1, TMT1B, IFITM3, HLA-B, HERC6, SECTM1, GCH1, PSME2, HELZ2, BST2, PML, CASP8, SELP, ST3GAL5, IFNAR2, CMTR1, VAMP5, PSMA2, IL15RA, ICAM1, TNFAIP2, HLA-DRB1, CXCL9, VCAM1, UBE2L6, RNF31, RTP4, IRF9, STAT4, CD38, SLAMF7, NUP93, ZNFX1, EPSTI1, TRIM26, CSF2RB, CDKN1A, IFIT2, IRF5, STAT2, TDRD7, OASL, C1R, IL6, EIF4E3, PIM1, PLA2G4A, PTPN2, MVP, PSMB2, KLRK1, NLRC5, PARP14, IRF4, SERPING1, ARID5B, IFITM2, LATS2, CFH, B2M, IFI27, HLA-A, PSMA3, CFB, TRIM25, OGFR, ISG15, CD274, NAMPT, PSMB10, GPR18, IL4R, IFIH1, HLA-DQA1, CXCL11, PNPT1, FGL2, SAMD9L, PSMB8, SLC25A28, RIPK1, DDX60, PDE4B, RIPK2, PTPN1, MT2A, LY6E, TNFAIP3, IRF8, LYSMD2, OAS2, PLSCR1, TAP1, ZBP1, CMPK2, IRF7, TAPBP, VAMP8, RIGI, IRF2, MX1, SP110, APOL6, TOR1B, ARL4A, LGALS3BP, PNP, UPP1, RSAD2, HLA-DMA, NCOA3, CASP7, AUTS2
Column: pnas.2201288119.sd04.xlsx-Sheet2-Unnamed_4

Genes (113): YIF1A, EXOC2, EXOSC4, ARFGAP1, NOLC1, STC2, DDX10, HYOU1, IMP3, NFYB, CALR, DCP2, H2AX, SLC30A5, EXOSC10, EIF2S1, ATP6V0D1, NHP2, NOP56, HSPA9, ATF6, DNAJC3, SLC7A5, SLC1A4, SRPRA, ERO1A, ERN1, CCL2, MTREX, SSR1, EDC4, CXXC1, GOSR2, LSM4, CKS1B, ATF4, PDIA6, EIF4A2, SKIC3, CNOT2, MTHFD2, EIF4EBP1, SEC11A, YWHAZ, TARS1, EXOSC5, SERP1, KDELR3, VEGFA, EDEM1, EIF4A3, SPCS1, WFS1, ALDH18A1, SEC31A, SRPRB, SHC1, CNOT6, TSPYL2, PREB, ASNS, PDIA5, CEBPB, RRP9, HSPA5, NABP1, PSAT1, PARN, HERPUD1, DNAJA4, IGFBP1, XBP1, DCTN1, BANF1, LSM1, ZBTB17, XPOT, FUS, KIF5B, IFIT1, EXOSC2, SPCS3, KHSRP, PAIP1, RPS14, EXOSC9, EIF4A1, BAG3, POP4, DDIT4, HSP90B1, NPM1, SDAD1, CEBPG, EEF2, NOP14, CHAC1, IARS1, TUBB2A, GEMIN4, EIF2AK3, EIF4G1, EIF4E, ATF3, DCP1A, WIPI1, FKBP14, DNAJB9, EXOSC1, CNOT4, NFYA, DKC1, TATDN2
Column: pnas.2201288119.sd04.xlsx-Sheet2-Unnamed_6

Genes (180): SSR1, DERL3, EXTL2, DNAJB12, SDF2, DNAJB14, EDEM3, DDIT3, PRKN, YIF1A, ERLEC1, GFPT1, ATF6, BAX, HM13, BAK1, ATF3, AGR2, TMEM129, CXCL8, GSK3A, TRIM13, RNF5, NCK2, USP19, PDIA6, MBTPS1, UBXN4, TRIM25, FBXO27, EXTL3, RNF139, ARFGAP1, RNF121, BCAP31, CCL2, TOR1A, PDIA5, VCP, PREB, EIF2AK3, PLA2G4B, ERN1, BRSK2, UFD1, RHBDD1, JKAMP, SVIP, HSPA5, ATXN3, CXXC1, STUB1, UBAC2, DNAJC18, TPP1, DERL2, NRROS, DNAJB11, ATF4, KDELR3, SYVN1, DERL1, UBQLN1, SEC61B, RNF103, EXTL1, USP13, USP14, ERN2, EDEM2, UGGT1, COPS5, HDGF, STT3B, BOK, UBQLN2, HERPUD1, BCL2L11, ASNS, HSP90B1, DNAJB2, PTPN1, ERLIN2, RNF185, SGTB, KLHDC3, IGFBP1, NCCRP1, SRPRB, HYOU1, SEC31A, AMFR, CAV1, SRPRA, TMUB2, FKBP14, UBXN8, PSMC6, GET3, UBXN6, PTPN2, ERLIN1, SERP1, CCDC47, WIPI1, FBXO17, FICD, FOXRED2, MYDGF, NPLOC4, CALR, UBE2J2, RCN3, TMEM67, BAG6, UBE4A, NFE2L2, RNF175, PPP1R15B, DNAJC3, UGGT2, VAPB, ZBTB17, TLN1, MBTPS2, XBP1, TMEM33, POMT2, UBE4B, DNAJC10, DNAJB9, PPP2R5B, ECPAS, GOSR2, SULT1A3, FBXO6, ACADVL, UBXN1, DAB2IP, LMNA, EDEM1, MARCHF6, TATDN2, ATF6B, ADD1, FAF2, TMUB1, UBE2J1, ATP6V0D1, MAN1B1, CTDSP2, RNFT1, USP25, BFAR, HSPA13, DCTN1, SEL1L, ANKZF1, TSPYL2, OS9, GET4, AUP1, UBE2G2, EIF2S1, WFS1, NCK1, FBXO2, SDF2L1, SGTA, YOD1, SEL1L2, DDX11, CUL7, TMEM259, PARP16, PPP1R15A, SELENOS, MMP24-AS1-EDEM2, SHC1, FBXO44
Column: pnas.2201288119.sd04.xlsx-Sheet3-Sheet3_Unfolded_protein_response_UPR_subway_related_genes_collected_from_GO_gene_ontology

Genes (305): INSR, NDC1, NUP107, PARG, HDAC4, OGT, ATP5F1E, ATP5PF, UQCR10, MT-CYB, LDHC, VCP, PRKAA1, SLC25A33, NUP42, NUP58, NUP155, SIRT6, CYC1, ATP5IF1, PFKFB4, NDUFA6, PGAM4, HTR2A, ATP6V1B1, BAD, COX7A2, ATP7A, NUPR1, NUP62, MT-CO3, UQCRC2, UQCRH, MYH7, NDUFB5, ARNT, PDE12, COXFA4, NUP188, NDUFA12, NDUFB4, OGDHL, ENO4, ZBTB20, RHOA, MT-CO2, ADPGK, COX6C, SEC13, PRKAA2, HSPA8, COQ9, UQCR11, TIGAR, ZBTB7A, PFKL, MYH8, ATP5ME, ENTPD5, NUP50, TPI1, DMAC2L, IFNG, NDUFS2, RAE1, UQCRC1, MT-ND4, STAT3, ISCU, AK9, COX5B, GAPDHS, ATP5PB, COX6A2, SLC25A12, SEH1L, MT-ND6, UQCC3, GAPDH, APP, MSH2, CLPX, ATP5MC2, HK2, NDUFA1, BEND3, ATP5F1A, CHCHD10, PRXL2C, BID, COX7A1, PGK1, PGK2, TREX1, NUP133, ANTKMT, PKM, FOXK1, ENPP1, HK1, ATP5MG, PGAM1, TSPO, PPARGC1A, ESRRB, COX7B2, NDUFS7, NUP35, NDUFB7, NDUFAB1, PRKAG3, ATP5F1B, NUP43, STOML2, LDHA, VPS9D1, PRKAG1, PINK1, ACTN3, NDUFV1, AAAS, NUDT5, ATP5MF, ENPP3, NCOR1, ATP5MGL, NDUFA13, PFKFB2, GPI, NDUFC2, TEFM, PRKAG2, FLCN, MECP2, NDUFB6, NUP88, FAM20C, SDHC, ATP5F1C, NDUFS8, TGFB1, MT-ND2, COX7A2L, GALK1, EIF6, SLC4A4, AK4, TP53, DNAJC15, SDHAF2, CBFA2T3, HKDC1, NDUFA11, COA6, PARK7, SPHK2, NDUFA2, NADK, IGF1, DNAJC30, HIF1A, FXN, COX7C, MYH6, NDUFS4, SLC25A25, NUP54, MT-ATP6, PKLR, DDIT4, SLC2A6, MLXIPL, ATP5PO, NUP214, SURF1, PSEN1, NUP205, TPR, NUP93, COX4I2, COX15, CYCS, INS, NDUFA10, HSPA1A, DHTKD1, NDUFB9, AK1, NDUFS3, NDUFB2, UQCRHL, POM121, CTNS, ADCYAP1, SDHD, UQCRFS1, P2RX7, DNM1L, CCNB1, ATP5F1D, COX10, PARP1, MYOG, NDUFA8, PFKM, ENO2, MYH3, SLC4A1, ALDOC, NUP98, SLC25A23, TMSB4X, NDUFB8, NDUFC2-KCTD14, UQCRB, UQCC2, NDUFV3, NDUFA3, PPIF, NUP37, NMNAT1, NDUFC1, EP300, IL4, ATP1B1, UQCRQ, NUP85, NDUFA5, NDUFS5, FBP1, MT-ATP8, COX7B, PGM1, NDUFS6, FIGNL1, HK3, CDK1, SDHA, PFKFB3, COX5A, PFKFB1, TREM2, ATP6V1A, AK2, ATP5MC3, AFG1L, NDUFB11, HSPA1B, ENO1, COX6B1, GCKR, AMPD3, PFKP, ABCD1, ATP1A2, BPGM, OGDH, COX6B2, NUDT2, ATPSCKMT, NUP210, PGAM2, MYH4, NDUFB10, AK5, SHMT2, MT-ND4L, NDUFA9, JMJD8, PID1, ALDOB, RANBP2, ENO3, COX8C, DLD, COX8A, ALDOA, NDUFS1, ATP5MC1, PPARA, NIPSNAP2, ATP6V1B2, ATP5PD, NDUFB3, NDUFA7, POM121C, OLA1, MT-CO1, GPD1, MT-ND3, SNCA, NDUFV2, MT-ND5, COX6A1, PGM2L1, NUP160, GUK1, MT-ND1, GCK, SLC25A13, NUP153, NDUFAF1, FOXK2, NDUFB1, COX4I1
Column: pnas.2201288119.sd04.xlsx-Sheet4-Sheet4_ATP_metabolic_process_related_genes_collected_from_GO

Genes (1875): BCAS2, METRNL, SLBP, ATG12, RNF114, ATP1B1, GPR18, CETN3, NT5C2, THAP11, LRRC8D, P2RX7, PSME1, ATG3, STUB1, BCL10, EPCAM, ACOD1, DUOX2, SCAMP3, GAB2, CDC42SE2, TMEM11, LRRK2, CPEB4, ELOVL1, LCORL, RGS19, LRCH1, RFXANK, C11orf68, PNP, KPNA2, RELB, RASSF8, MED11, SDHA, ZFYVE21, TICAM1, GPANK1, TASOR, CYTH1, RFC2, NDEL1, HSPH1, MCL1, SMAD5, LAMTOR1, NAA38, TMEM254, SLC66A2, PTGR1, ARV1, ASH1L, WDR74, TBCC, GSDMD, H6PD, NUPR1, CTSA, ELF4, MORC3, LACTB2, KIAA2013, ATP2B1, CERT1, TNF, TFG, TENT5A, POLR2E, ZMYND11, YBEY, SAMD4A, S100A10, MBIP, CNBP, ITGA2B, PTPN12, MT-ND1, UROD, PLXNC1, RRAGC, FNBP4, ZC3H12A, CSF1R, DENND10, MPC2, GNA13, RBM12B, KLHL28, TNFAIP3, CEP295, GLI4, SURF4, LRRC58, PPP1R3E, ZFAND2A, ALKBH7, MRPL41, ADSS2, PHB2, ZNF274, STAT6, ADISSP, TUBB4B, LIPA, SLC36A4, CCNG2, TSC22D4, CHD3, SERINC5, SCIMP, NUBP2, ELOVL7, ARID1B, HMGB2, AVL9, NUP153, GNG2, PRELID1, SAP30, PIK3R1, NFKBIZ, RGS10, AIFM2, CHPF2, RBM39, ILK, AXL, LBR, SYS1, IL10RB, GRHPR, RASSF2, WBP1, ARHGAP30, POLR1G, GCK, ZNFX1, TRAF3IP2, GLMP, RNF139, SEC23B, NAXE, KYAT3, GIT2, ZNF277, TERF1, DUSP28, PELI1, CYFIP2, BNIP3L, RASA1, GPX1, NCF1, UBE2W, TLR4, DCXR, APMAP, WASF2, ACSL1, PTTG1IP, CDC5L, IL10RA, RNF149, MRPL34, PIK3AP1, CHFR, NADSYN1, DCAF7, PGAP1, MTF2, RIMOC1, ERO1A, PGLS, CSGALNACT2, EIF1, DCAF12, YIF1A, NFAM1, SLC15A3, DBR1, GTF2F1, ZSWIM6, PAFAH1B1, GFUS, ACOT4, ERCC1, CAVIN1, SMAD7, IRF8, NUMA1, SMARCA4, TNFRSF1B, FOXJ2, PNPO, RFK, NEXN, MRPL16, SLC49A3, NRBP1, UQCC3, NAE1, DNMT1, IRAK3, DENND2D, TLNRD1, DENND4C, COG3, NAGLU, LDB1, UBXN6, CCDC124, CCDC167, ZNF511, ARHGDIB, GLA, VMP1, TELO2, ANTKMT, RIF1, EI24, PJA2, MYO1G, CCR1, DHRS3, HBEGF, ACOX1, USF2, ATOSB, PIGC, NLRP3, POLR1H, ACSS1, SMNDC1, MRPS33, ZCCHC2, PUM2, NOP53, ARHGAP9, DDX42, RIGI, NSD3, RMND5A, STRBP, DHX29, SPTLC1, CAMTA2, PLK2, STYX, METTL8, TTYH1, GAPDH, IRF3, SLC29A1, FUCA1, JAK1, EDN1, TMEM205, STARD3NL, GMFG, CALCOCO2, FAXDC2, SNAPC1, MPP1, PHIP, NIBAN2, UNC119, IL27, CHD9, PLXNA1, DIABLO, LAS1L, MT-ATP6, RMP64, RASSF5, TMEM141, FEZ2, ACSL4, SUN2, CARHSP1, FABP3, NDUFV3, RBM47, TRPV2, ARRB2, PSEN1, CCNG1, B9D2, CDK12, ENPP4, GALK2, GNB4, NENF, ECD, MT-ND2, KIF1B, SAV1, DESI2, TAB2, HERPUD2, CAMLG, TGS1, IL4R, RPS6KA5, PPBP, ERGIC3, KLF10, CREB3L2, GGA2, CDADC1, PLP2, UIMC1, CRAT, ID3, SLC25A17, PMP22, AP2S1, NR1D2, HSPB6, CEP290, IL1RAP, HACD4, MAP7D1, TFIP11, RNF103, TIPARP, ZC3H7A, ARHGAP25, NDUFB8, POLM, SPSB3, BIN3, IPMK, CXCL2, PPTC7, BAZ2A, PTPMT1, MPG, WTAP, HAPSTR1, FOXJ3, MKKS, UBE2H, ATOSA, SLC25A19, LGALS3, SLC35C1, PTGES, RASSF1, TNFAIP6, TRA2B, NADK, CLPX, H2AC20, PDIA3, C6orf120, XPO7, GGA1, POLDIP3, VCF1, TRIM24, IRF1, ZFAND2B, CYB561D1, ZDHHC9, PDK1, SDC4, SNX16, CYP51A1, NPC1, ANXA1, NMRAL1, ZBTB7B, ITGB5, OTUD5, COMMD5, FURIN, CXCR4, ESRRA, PHF3, MVP, MYD88, MAP3K5, ALKBH4, GRAMD2B, STAMBP, PLEK, IL23R, RAB11B, PTPN6, ACVRL1, LRP6, SNRPD1, RAD9A, RC3H2, IGF2BP3, WASL, MRPL27, ITCH, ZC3H18, PNISR, DCTN2, HADHB, CBL, GGNBP2, PHACTR4, OPTN, SKI, SMARCA2, FCAR, SRGN, FZR1, UQCC4, NGLY1, SLC3A2, VPS13C, NDUFB10, SQSTM1, FMNL3, UAP1, SELENOS, FAM120B, TMEM223, FGD4, ATXN3, SNX10, TRAF3IP3, MAP3K3, TIMP1, RETSAT, C2orf68, CPD, PCF11, KIAA0930, RNF19B, CEBPD, CCNY, TUT4, ARRDC3, HSPA13, TUFT1, BSDC1, YPEL5, MAP3K8, SEC61G, CDC42EP2, GLUD1, TASL, TP53INP1, GCHFR, CALCRL, NDUFV1, SPPL3, NAPEPLD, UBTD1, MRPL10, LARP4B, INHBA, SOCS3, MEA1, PDCD5, SRXN1, CIAO1, OGFR, SLC75A1, CREG1, TM2D2, LIMK1, ALG13, TMEM86A, MREG, SLC61A1, MERTK, ANTXR2, MTCP1, ARL14EP, GOLGA5, RECQL, NAGK, C1QA, ACTG1, IDH2, CEP350, LEMD2, NKAP, CAT, ACRBP, ATP2A2, NASP, MCM10, CYP7A1, YME1L1, RPS6KA1, TBC1D9, BCL7C, CDC34, WDR12, LRRC59, THRAP3, CDK9, NKG7, AMPD3, VCAM1, EPS15, PALS1, ZFAND5, TMEM106A, SDE2, CA13, CYRIA, ALDH7A1, NECAP2, UBAP2, PSMD12, PFN1, S100A8, RASSF3, BOLA3, REL, PSME3IP1, DSC3, RTF1, METTL23, CTCF, CCDC127, BRD3, NBN, MT-CO3, DENND4A, RPA2, CLEC5A, SNRPA1, POLE3, CAPRIN1, IRAK2, TRAF1, CSNK1G3, KDELR1, LRRC14, RBMS1, ZFYVE16, CSK, RNF169, RHOC, TECR, GALNT11, RBBP6, EFCAB14, DPY19L3, SFPQ, NDRG1, MAT2B, TRAM2, LAPTM5, RP9, ERBIN, BRI3, LONRF3, ORAI1, FAM8A1, TSPAN14, STXBP5, LTBR, DNAJC10, MAP2K7, NAA60, MRTFB, VPS11, IQSEC1, CANT1, KCTD6, SOD2, PBXIP1, UBE2S, NME2, TBC1D2B, DZIP1L, DYNLL2, TNRC6A, TMC8, NFKB1, TOMM70, CACUL1, PLEKHO2, ABHD13, EEIG2, FLI1, PLEKHF2, PPIL4, SPG21, FKBP5, NAB1, SRSF7, ZCCHC17, SPOP, YKT6, MMP19, SDHAF1, SLC50A1, IL23A, CFLAR, ARL6IP6, PPT1, TIMM9, EPB41L3, TTLL12, UPP1, GADD45A, FAM168B, OBI1, SDCCAG8, RPRD2, ANKRD22, UBR4, OXSR1, MAP4K4, ADGRL2, ALCAM, RRP36, RNF2, VAV1, GOLM1, PIK3IP1, CLOCK, CDIPT, SEMA4D, NDUFS8, C2CD5, MEF2D, GSTK1, MDM2, MARCKS, NEK6, YPEL3, ARID4A, FYCO1, HDGF, PLAGL2, EIF4E, PTPA, CD48, DNAJB4, TUT7, SUZ12, ESCO1, PON2, MDM4, SDHB, SLC35G1, CKS1B, PNPLA8, TRIM59, HYAL2, RGS4, NOL10, ETV3, LTAP1, ANKRD50, ZFP36, MVD, CDK4, RAB6A, BTBD6, AMIGO3, SLC25A33, BCL2A1, LAT, TRMT112, SDCBP, CRLF3, HRAS, FBXL20, PRKCD, ARG2, TRAPPC4, RAB1A, SYNGR2, PPM1G, PUM1, PITHD1, PIK3R5, CCL5, CLP1, VLDLR, APC, SNRPF, SSH1, KDM3A, TESK2, CTSD, ZNF292, ERG28, NIPA2, CREBRF, GAK, CCDC82, ARF5, CRNKL1, COX6A2, PNN, IVNS1ABP, RAB35, SPSB2, ACKR4, GLRX5, MBOAT1, SRGAP1, IL13RA1, AGFG1, TKT, AGPS, UBASH3B, MGST1, HIKESHI, RIN3, MRPS18B, SP3, SNRNP35, TNFSF12, ISG15, VCAN, CSE1L, RSBN1L, FNDC3B, FNBP1, ITGB2, TLK2, MEPCE, FBXL5, RSAD2, MTMR1, SLC5A10, STARD3, SMDT1, BCL6, MRPS9, ATAD2, EGR2, ZC3H12C, MEAF6, GADD45B, SGK1, PBRM1, TBL1XR1, AFTPH, HHEX, FLVCR2, RAB11FIP2, ARFIP1, GALM, AASDH, GALK1, ATE1, GABARAP, SMARCA5, MXD3, UEVLD, DNASE2, SPATS2L, PLK3, BROX, GPR108, HACL1, HEXIM2, STX1B, STEAP3, MGA, ENTPD7, ABCA1, UCP2, MBD3, RAC1, SORD, COA3, MAP2K3, C1orf52, SCAF11, EIF2B2, PINK1, ARHGAP6, C9orf152, CHPT1, BAZ1A, PAQR8, TXLNA, PRR14L, PPP1R14B, BIRC3, IER5L, TRAF3, DDX3X, ARHGAP45, MOB4, DAGLB, LRRC47, KMT5B, KDM6B, GLIPR1, SPIN1, SRSF4, CBLB, SH3BP2, SPOPL, KDSR, SMOX, DUSP16, USP36, TNFAIP2, ATF7IP, MTMR14, MAX, TMEM50B, HSPA8, GNB1L, POP7, EIF4EBP2, RPIA, HDAC5, SMAP2, IRF2BP2, ACTN4, TXNL4A, DYNC1LI2, SPP1, USP3, MED15, GLS, ZNF148, ANKRD17, THAP3, JADE1, USP4, RAB7B, SIAH1, STAM, PPP1R35, TNFRSF1A, SMIM20, ZNF358, SLC43A2, AKAP9, PCMTD1, TMEM115, MAEA, NFIC, AGO2, CEP63, SLC43A3, USF1, ANKRD39, DEDD, ATF4, DNAJA1, FBXO22, DPH3, CYB5R1, EML4, MAP3K11, SLC39A8, CHORDC1, TGFA, FUCA2, KDM7A, H2AC4, SH2D6, ALAS1, KIF2A, KIAA0513, TIPE2, CELF1, LPCAT3, DRAM1, FAM177A1, VAMP5, AKAP8, SIRT7, ABHD16A, FOS, CLEC2B, RHOH, UQCC2, ZHX1, RAB2A, RHOQ, PYGL, NEK4, VHL, RNPEPL1, CNDP2, ZC3H6, ASAH1, GPATCH2L, DCAF5, ISYNA1, POGLUT1, LXN, NIPSNAP2, REEP5, EIF3L, MBP, MED28, SHFL, NQO1, BAG3, MAMDC2, ARL6IP5, CYP27B1, PRKAA1, CENPC, TAOK2, PI4KA, HTATIP2, KLHL5, WBP2, DDRGK1, SRSF3, ACADS, UGP2, TSEN34, BPNT1, EPB41, ATP6V1A, PSPC1, AFF4, SSBP4, RNF19A, BMP1, RUNX1, CNOT6L, SNX12, PLAUR, TFEC, VIRMA, ZNF24, IER3, GYS1, NCKAP1L, FOXN3, GCH1, P2RY11, GTF2B, ELL, FABP5, MOSPD1, TPM4, TMEM203, FAM76A, RC3H1, PTGS2, PNRC1, RSBN1, SQLE, FOLR1, PRDX6, TOR4A, MRPL12, UBXN11, SLC38A2, MFSD11, GLT8D1, RBPJ, RABEP1, BTG1, DUSP2, BECN1, CDA, TSR3, BMP2K, FNIP2, PTGR3, SRP68, ZDHHC20, GRK6, RUNX3, B4GALT5, WDR43, ZBTB33, FAM162A, TMEM222, EMILIN2, BHLHE40, RPP38, LTA4H, ZDHHC3, ANKRD10, TBK1, CCDC142, MPV17L2, MT-ND4L, RNF166, ARHGEF11, UTP6, HMGN4, BATF3, ABCF3, SHOC2, B3GNT2, DMXL2, CD80, DBNL, OXR1, TMEM65, RASSF4, TMEM126B, RNF135, NUDT7, ZNF75D, TOPORS, CIDEB, DOK3, STAT5A, PGP, NECAB3, ADNP, ACAP2, AASDHPPT, SNX2, RALA, RAMP2, RXRA, NOL4L, PHACTR1, PPP1R18, ZNF664, SMC3, SH3BP5, IFNGR1, MLLT10, YLPM1, CD40, B3GNT3, RNF146, CYB5A, PEF1, ABRAXAS2, DAAM1, TRMT1L, VTA1, PCNA, NAGA, ZBTB35, HIPK3, RAPGEF2, ATXN2, MMP14, ATP5PB, CD14, ITGAV, STX11, IRF2, IFIH1, HMOX2, PRKAB1, PTBP3, SLC4A7, NFKB2, STT3A, TRIM27, TNFSF9, SMC6, ZNF251, PPP2R1B, UBTF, RAB4A, DMAP1, LENG8, NCF2, MRPS31, RFFL, TRAPPC3, ATXN7L3B, DAG1, LYN, CA14, MRPS24, WSB1, TCP11L2, HRH1, LIMS2, SPTLC2, MGAT1, VIM, CHIC2, CFL2, EIF4EBP1, GIGYF1, SMAD2, CSNK1D, ADCY4, PIM2, IKZF5, LMNB1, CD37, KMO, EHD4, RCAN3, KRTCAP2, SLC31A1, PGRMC2, CERS5, SETD4, DDA1, ABL2, APOE, COLGALT1, ACAT2, ARHGEF10L, ST3GAL6, CORO1B, TUFM, POLR2H, ZBED1, GRINA, H2AZ1, AGAP3, RIN2, ABCC5, VWA5A, AFF1, TSSK4, NAA50, SNRK, PRR5L, RCHY1, FBXL15, UNC93B1, RETREG2, GPN1, SNAPIN, INSIG1, POLR1F, CNOT8, CEP170, SLC46A3, MRPL36, RB1CC1, RAP2B, ZFP36L1, N4BP1, CD44, DDI2, CD68, RAB11FIP4, KHNYN, TIRAP, SMCHD1, TST, COXFA4L3, MTIF2, TFEB, DOT1L, NNT, TNFRSF21, DDX54, CDV3, ARFIP2, RDX, SRPK1, ABR, TMEM43, NUDCD2, KRCC1, SRSF6, ARID1A, TRIP10, GBE1, FOXO3, XKR8, ANKIB1, ATP6V1B2, MAPKAPK3, PCMT1, HAAO, DVL3, ATP6AP1, MAT2A, ADM, GCNT1, USF3, CASP10, MAFF, SH3GLB1, GFPT1, DALRD3, SLC16A6, PGM2, POLR2K, DGKD, SLC35F6, DYNLT3, UFL1, PHF11, TOB2, ADORA2A, ARHGDIA, RSRP1, ZFPL1, MITF, WBP1L, PLSCR1, BHLHE41, VPS37B, DTX3, HK2, NDFIP1, NFKBIE, IRF5, DPP8, NCOA7, CAST, SCAMP2, CCDC93, PPCS, ARAP2, ST6GAL1, MYO1E, DCSTAMP, SGPP1, MIDN, SCAF8, GEMIN7, GTF2I, RRP1, UBR5, ICAM1, HILPDA, SMC2, TM2D3, MT-CYB, BRD10, MRPS14, ZFP36L2, SLC7A11, LACTB, ZNF648, PNPLA2, TANK, SLC37A4, IKBKE, GOSR1, UBE2R2, MIIP, MRPL24, PML, ZNF276, STX12, BID, RUFY1, TNKS, ADIPOR2, NDUFAF2, PGM1, NRIP1, CHCHD5, DUSP5, CYTIP, EIF4A2, LPIN2, PDCD1LG2, DNLZ, SLC71A2, GIMAP8, SRFBP1, MED7, ITGAL, HNMT, CFD, URI1, PEX26, PIK3CB, EHD1, PIK3CG, SLC25A36, FAIM, TSPAN3, VEGFB, RP2, HDIP1, VSIR, GPX4, SNRNP25, GATAD2A, HSPA5, ERRFI1, NAT9, STK17B, ERP29, SRSF5, RAF1, DCLRE1C, RAB8A, FOSL2, PDLIM5, DYNLT1, ITGA4, SIK2, CPSF2, PANK3, RNF111, BOD1L1, GARRE1, AKT2, ATXN2L, EXOSC5, NPL, FAM76B, GLRX3, RAB21, RAB9A, THUMPD1, CYCS, OSTM1, SAMM50, MCCC2, JDP2, RNF38, ASXL2, CYLD, LYST, MCM7, NAMPT, MAPK14, EFNB2, AHR, RNF213, DTNBP1, DGKZ, SIPA1, THYN1, USP1, TXNIP, ATG16L2, FASTKD4, SLAMF7, PYCARD, ZMAT5, SLC1A5, ACTB, GCC2, MKNK2, DAB2, TESC, KPNA1, CSRNP1, ACP4, LENG1, RNF217, CHRAC1, SGMS2, ARF6, RFTN1, SLA, PSTPIP2, CHURC1, GRSF1, PHF14, CPSF3, IL18, RESF1, RPP25L, STOM, PEA15, BRWD1, ATG2A, NAAA, NDUFS3, KEAP1, REST, MRPL35, RASA2, MTRES1, CD83, SNAP29, CD163, PRKAG1, CYBRD1, GLTP, ABCA3, COQ9, HACD2, TIMM13, PHYH, AAGAB, FAM111B, P2RY14, EXOSC1, CLIC2, TFPT, MIB1, OXLD1, PYCR3, PLXND1, SNW1, MROH1, PAK1, RTN4, ANKRD28, RNF216, ATP13A3, TMEM70, RNH1, PHF20, HMG20A, POLR3D, SIAH2, ZNF706, TMEM106B, KDM5C, CD2BP2, SIGMAR1, MYO1F, OLFM1, HACL2, TSSC4, MCRIP2, ARMC1, DDHD1, MRPL18, CXXC1, UBL4A, FXYD6, RBMX, RNF214, PAFAH1B3, PLEKHA1, MRPS26, DCP2, GRB2, STX10, LSM2, BPNT2, SLC1A3, NRP2, PRPF8, CTDNEP1, PTPRA, PTPRJ, ARL5A, ACOT9, OSBPL2, CDK7, COPS2, CYP1B1, PPP3CC, EVI2B, FKBP15, OGA, SAP30L, CDC42EP3, CTNNA1, TFRC, NFE2L1, DDX23, ZNF638, MED19, CDK5RAP3, BLVRB, ENG, PLIN2, YIPF6, ZNF322, BCLAF1, B9D1, STK38L, CPPED1, SPRED1, SKIL, ECPAS, RIC1, DR1, ANKMY2, AP1S1, RILPL2, NEU1, RO60, DPY19L1, PRDM1, RNF4, SREBF1, USP10, ANAPC13, EFHD2, SLK, SPART, LIMA1, ZNF395, KTN1, MX1, AVPI1, GRN, YARS1, MED21, MESD, ABHD2, LSM3, SETD5, SNX6, NFKBIB, PRKD3, DYNC1H1, CCL20, DNTTIP1, PSAP, CARD9, LMBRD1, IFRD1, B3GLCT, EXOSC7, GPD2, UBC, APPL2, PDE3B, ARRDC1, TXNRD1, C1orf174, SERTAD2, CTBP2, GFOD2, TWF2, SMPD2, SCARB2, HS6ST1, SMAD9, RBM41, HELZ, TAX1BP3, RYBP, RAB32, CORO1A, MRPL22, TMEM47, DHRS7B, SLC25A1, LONRF1, TBC1D10B, RNMT, HMGCS1, TXLNG, UBAP1, PHACTR2, CIRSR, ARHGAP35, SEC24A, ANAPC16, BBS4, FADD, KAT8, TRIM8, CREB1, TAF7, YTHDC1, BAD, EIF1B, LONP2, ID2, LGALS8, ANXA4, AGPAT5, LMF1, WDR48, KDELR3, BKGD, IFNAR1, VPS26C, HIP1R, COQ10B, UBE2T, SARAF, ZNF787, MAN1A1, TMEM60, OGFOD2, CHCHD4, ABHD17A, PHF6, MALSU1, OSBPL11, CXCL8, ERI1, BLTP3B, CSNK1G1, ELF2, EXOSC4, SUSD6, TNRC6B, HDHD3, MDFIC, UAP1L1, MARCO, ARL5B, UBALD2, CCM2, RPP21, UQCC6, RELA, DDIT3, PNRC2, IDO1, CHCHD1, STX7, ARSG, LSM4, HK3, TRAPPC5, GPBP1, TPI1, SH3GL1, MKNK1, IGSF6, TPRG1L, AGA, PDCL, CEBPZOS, TYSND1, CFAP97, CLEC7A, TXNDC15, COPG2, ABCB10, PDCD4, NOTCH2, LRCH4, KDM2A, SERTAD3, RBM18, PIH1D1, LEPROT, OCSTAMP, LAMP2, AHCTF1, ICAM2, MBNL3, COQ5, PLAC9, RELL1, SLC11A2, HERC5, LHFPL2, C2, BCL3, STAT5B, DUSP1, PPP2R5A, PRPF31, NUCKS1, SIRT1, AGPAT2, CMAS, FLOT2, DLGAP5, MRAS, RDH14, WDR44, SMIM3, CCDC107, HEBP1, TREM1, GNAI2, RHOG, MAP3K14, TRIM36, DHRS7, CHKA, CNPY3, AIDA, APPL1, ITM2B, A4GALT, PTPN18, GDE1, LITAF, ECI2, PDZD11, PPP4R2, EBNA1BP2, GOLGA7, GTPBP8, PPM1A, PTRH1, TNIP1, SEMA7A, UGCG, CLCN7, CBR3, PHF5A, TPMT, TRABD, FAM20C, SAMD9, ZNF622, JAG1, CNOT9, PMAIP1, ITPRID2, DCUN1D3, PDE4B, RRAS, SNX4, PDS5B, USP12, VASH1, MOB3A, MRPL38, ITGB8, SOS2, PCBD1, MED1, AEBP2, NFE2L2, ARRB1, DIPK1A, TTC3, KLF13, FAS, PPIF, COTL1, RIPK3, LCP1, PEX10, PPARG, CCDC32, PHLDA2, ORAI3, ZNF146, SMAP1, SNX27, TBC1D20, POFUT4, FUOM, PIM1, GAPVD1, ODC1, SLC46A2, CCL4, SLC2A5, DCBLD2, XPO1, UBFD1, SMIM19, SCIN, PAG1, ACAA1, JOSD1, DICER1, C5orf24, NEK7, GPR180, DDX5, SMPDL3B, CD200R1, USP37, ETS2, NBR1, PLD3, MAZ, OTULINL, CFP, USP8, BCKDK, RIT1, NAV3, CHD8, MOV10, MRPL9, IFNGR2, COMMD3, CCL3L1, RND3, MXD1, ILF2, HBP1, SPG11, KLHL21, RANBP10, PRKCQ, VEGFA, C5orf15, POLE4, ABHD17B, ELK1, BIN2, ANAPC15, NFKBIA, TLR2, TDRD7, ARFGEF1, BTG2, SLC23A2, MANF, IL1A, G6PD, ARHGAP21, H1-4, PECR, MAP3K1, CDC42SE1, CYP4V2, SOX4, BAZ1B, PIGP, TRIB3, ZNF580, SIVA1, RSF1, MED8, TIMMDC1, LAMB1, SART1, MAP1LC3B, MTERF3, BLNK, SACM1L, PPIG, APOBEC3B, IWS1, KLF5, ARG1, ENPP1, BTK, MRTO4, OSBPL8, CPNE1, IMP4, FKBP11, C21orf91, TNIP3, ASCC1, MCRIP1, TUBB2B, MT-ND4, RENBP, RGCC, CLIC4, FAM53C, EIF4E2, SUPT16H, USP47, UBR1, ORC6, FAH, CFAP298, ZC3H11A, MIMS2, STRIP2, TBC1D9B, USP9X, GNG11, SHC1, NAA10, TNFSF10, TEX264, TINF2, ADD3, EBAG9, RAB24, KLHL24, RBM19, LNPEP, TEC, C5AR1, CCT3, CDC26, SLC10A3, MFAP3, LRRFIP2, SETX, SESN3, EYA3, SLC11A1, CYBC1, C1orf74, SMG7, GPR84, PTPN1
Column: pnas.2201288119.sd03.xlsx-Sheet1-Unnamed_1

Paper: PMC9171760 (part 1 of 8)
